Paper: PMC3413519
Gene lists read by software from the paper's tables and supplementary files (Rummagene). Names were converted to human gene symbols, whatever the organism studied; row order is not kept.

Column: 1472-6750-12-28.nxml--primer
Caption: The genes xyn and glu were amplified using p1/p**2**  Primers used to construct chimerasp1p2p3p4p5p6p7p8
Genes (3): EXOSC10, EXOSC2, EXOSC9
